Paper: PMC10535104
Gene lists read by software from the paper's tables and supplementary files (Rummagene). Names were converted to human gene symbols, whatever the organism studied; row order is not kept.

Column: Table_1.xlsx-Sheet1-ABCA2
Caption: We obtained 61 LRGs from the MSigDB ( **Supplementary Table 1**)  Click here for additional data file
Genes (60): SRGN, TOM1L1, CLN5, RAMP2, RAB9A, LIPA, SLC17A5, HPS1, AP3M1, TPP1, SPACA3, RAMP3, VAMP4, KCNE1, USE1, KCNE2, PPT1, MPO, LRP2, ADRB2, STS, HPS4, RAB14, ACR, TRIM23, NAGLU, DNASE2, RAB7A, TOM1, MYO7A, USP5, CTSC, AZU1, NPC2, TSPAN8, ANKRD27, HLA-DRA, IFI30, TIAL1, NEU4, LAMP3, GLA, BCL10, KNL1, CTSF, CYLC1, SFTPD, LAMP2, VPS45, HYAL2, USP4, TYR, CORO1A, GALC, USP6, CTNS, ARSB, HLA-DOB, CD63, CXCR2
